Source: Rummagene, which extracts columns of genes from supplementary tables. Genes are given as human symbols even where the study used another organism, and not in the table's order.

Genes (90): ALDH1L1, AQP4, ARHGEF4, ASCL1, ATOH1, BMP2, BMP4, BTG2, CNTF, CRYAB, CSPG4, CTF1, DLL1, DLL3, DLX1, DNMT1, E2F3, EGF, EGFR, EMID1, ENPP6, EOMES, EPCAM, EPN2, ERBB2, ERBB4, FABP7, FERMT1, FGF2, FOXM1, GJA1, GPR17, GPR37L1, HES1, HES4, HES5, HES6, HIF3A, HMGA1, ID1, ID2, ID3, IGFBP2, ITGB5, JAK1, JUND, LBX1, LHX2, MBP, MFGE8, MYC, MYT1L, NAAA, NES, NEU4, NEUROD1, NEUROD2, NEUROG1, NEUROG2, NFIA, NFIB, NKAIN4, NNAT, OLIG1, OLIG2, PAX6, PDGFRA, PLP1, POU3F2, PPP1R14A, PRRX1, PTGDS, PTPN11, PTPRZ1, SLC1A2, SLC1A3, SOX11, SOX2, SOX21, SOX8, SOX9, TBR1, TBX1, TMSB15A, TNC, TNR, TOM1L1, VCAN, VIM, ZIC1
Column: 13059_2021_2535_MOESM4_ESM.xlsx-Sheet1-Gene
Caption: and glial genesis, assessed via limma (Additional file 3: Table S2 and Additional file **4**)  Additional file 4:. Table S3: Summary of markers used and associated references for Fig. 1E

Paper: PMC8588616
